Paper: PMC7816709
Source: Rummagene, which extracts columns of genes from supplementary tables. Genes are given as human symbols even where the study used another organism, and not in the table's order.

Column: ADVS-8-2002484.nxml--Host_targets
Caption: is subsequently recruited, synthesizing K63‐linked polyubiquitin chains that act as a scaffold for recruiting TAK**1**  Host DUBs targeting key molecules in innate immunityOTUD4USP19A20USP4USP 10MYSM1OTUD1OTUB1/2UCHL1CYLDUSP10USP18USP5USP3USP21USP14USP27XUSP15YOD1OTUD3USP49USP13USP22USP2bUSP7USP38USP25OTUD7BUSP17USP27xUSP29USP20 (USP18)USP44USP1
Genes (8): TRAF6, TBK1, STING1, IRF3, IKBKG, TICAM1, TRAF3, MAVS

Column: ADVS-8-2002484.nxml--DUBs_involved
Genes (29): TNFAIP3, USP4, USP5, USP3, YOD1, USP29, USP10, USP15, USP25, USP1, USP38, USP22, CYLD, OTUD4, OTUD7B, MYSM1, USP14, USP49, USP18, USP44, UCHL1, OTUD1, USP19, USP13, USP27X, OTUD3, USP21, USP7, USP17L2
